Paper: PMC8894714
Source: Rummagene, which extracts columns of genes from supplementary tables. Genes are given as human symbols even where the study used another organism, and not in the table's order.

Column: fcell-10-822772.nxml--Surface_marker
Caption: 2B. Moreover, the two cell types did not differ significantly (all p > .05, **Table 1**)  Surface marker expression levels of P-ADSCs and H-ADSCs at passage five in hPLP-ADSCsCD14CD19CD34CD45HLA-DRCD73CD90CD105CD73/CD90CD90/CD105
Genes (6): NT5E, CD34, THY1, CD19, CD14, PTPRC
